Paper: PMC8567219
Source: Rummagene, which extracts columns of genes from supplementary tables. Genes are given as human symbols even where the study used another organism, and not in the table's order.

Column: EMBR-22-e52476-s011.xlsx-OD600nm-Plate_Position
Caption: given as mean ± standard deviation of triplicates. Underlying data are shown in Dataset **EV4**  Dataset EV4  Click here for additional data file
Genes (22): C6orf47, C3, PLEKHM1, RLN2, HMX1, DIO2, ATP5PF, F5, GPANK1, F2, C4A, C6, ACKR2, F3, C5, TWF1, BAG6, ARHGEF15, C2, DIO3, MAB21L3, CLIC1
